Source: Rummagene, which extracts columns of genes from supplementary tables. Genes are given as human symbols even where the study used another organism, and not in the table's order.

Genes (15): S100A1, GSR, TEP1, TGFA, TGFBR2, TENT4B, PLK2, CDKN1A, JAG2, LAMC1, BAX, BRD7, PCM1, CD9, PPM1D
Column: 41467_2024_46666_MOESM5_ESM.xlsx-RelativeExpression-Unnamed_3

Genes (339): ARHGEF3, UBTD2, ANKDD1A, TOB1, ZNF425, TOP2A, ACTA2, DIS3, RTL8A, NAT9, ELAC2, FAM131C, CTTNBP2NL, AIRIM, CTDSPL, KIFC2, DCBLD2, KRCC1, S100A1, VPS18, ESRP2, RNASE11, ISYNA1, EPHB3, OTUD4, ZNF148, RASSF3, VIRMA, ANKRD33B, DSC2, GIPR, TRIM4, CIAO1, TMA7, ICAM4, UBE2Q1, VEZF1, SLC25A39, GMCL1, BEND7, ASPSCR1, BTBD2, TNPO1, BOLA3, PLEKHN1, ESF1, LMAN2L, AXL, LEO1, UTP15, UBALD2, MPRIP, RNF207, PLK2, FUBP1, TTC9B, LIF, ZFTRAF1, PPM1D, NFU1, ACBD5, DUS1L, TBL1XR1, RNF141, OXR1, CDKN2A, FAT1, ALDH3B1, PHAX, STK16, HOXA9, GPD2, FAXC, SFXN3, SNX8, ATP13A1, LSM3, EMP1, RTN2, NUP88, KLHDC4, TRIP12, CHD5, FPGS, IL12B, EEF1A1, RPAIN, POLH, PPP1CB, ADRB2, CNNM3, CFAP54, GSR, SMAD1, E2F2, SUSD6, HOXB3, LIMS1, CIBAR1, BRD7, TSEN54, SLC20A1, MFGE8, COL27A1, RAMP1, ASH1L, HMGA2, CEP20, RBM4, ADISSP, NCAPD2, CLOCK, KRT19, DEXI, SFR1, TP53INP1, VARS2, LIMK1, MTAP, NUDCD3, TJAP1, CARM1, SMYD5, CBR4, FCHO2, ZSCAN21, SERPINB5, MRPL33, ZNF398, CRPPA, DSTN, RPN2, MEGF8, ZNF561, CAV2, CLU, TAF6L, FBXO22, CHD4, SLC35B2, MMS19, BBC3, USP21, GGCX, ZSWIM8, RBBP5, ANKRD37, KRT15, UBN1, FTSJ1, NME6, PRKAB1, ARL1, CHD1L, IL12A, DCAF12, UTP18, RPAP1, SKI, NME2, H2AC11, MLKL, PDP1, MTHFD2, EXOSC1, CEL, KLHDC9, TMEM95, MARCHF6, PRDX1, USP48, PPP4R1, EI24, RBM12B, CAB39, SAXO6, SPATA32, ZFYVE28, CMIP, APP, PCCB, AARS2, FUCA1, PANK1, TMEM218, WIPI1, ZBED11, TMEM127, AMPD3, PCM1, HNRNPUL1, RCAN3, ASAP1, FAM177A1, IER3, RSBN1L, CORO7, OAZ2, REV1, SF3B6, GALK1, GTPBP1, LRP1, CATSPERD, DRAM1, BBS10, GTF2F2, YWHAH, GTPBP2, DDIT4, AVPI1, AKAP12, MAML3, PDZD7, DAD1, SDAD1, GBX2, SEPTIN9, RMDN3, KSR1, RPS26, RIN1, BRD8, CAMK2G, ITCH, ZBTB39, CDK17, MIEN1, GTF2H4, S100A2, CFL2, FAM186A, DEAF1, MSL1, CCDC6, STAMBP, MCC, BCAR1, PIBF1, GLYR1, ZFYVE16, YTHDC2, MBTD1, ATG16L2, DUSP4, SLC37A2, LONP1, TGOLN2, SIN3A, IFT27, GARNL3, LAMC1, BFSP1, HOXB8, DNAJA3, RBM14, LAMA5, TMEM67, DNAJB4, METTL13, USP6NL, CDKN2B, SEMA3F, ZDHHC16, DNMBP, PTPRU, SRD5A3, UBAP2, VAMP8, HRCT1, PSORS1C1, ELOA, NME1, GIPC2, CFAP298, CD9, XPO5, LAPTM4B, ADAR, MAD2L1BP, SRSF1, TENT4B, PXMP4, NME1-NME2, TRIM35, MAPK8IP3, SERPINE1, APOBEC3H, EIF3B, GALNT12, SCAP, ABTB3, CLPTM1, SERTAD1, TEX19, TMED4, E2F7, KITLG, MCAT, E2F6, APBB2, PAFAH1B2, GTF2E2, ZNF786, PMAIP1, ZHX3, AJUBA, IRF2BPL, MSL2, TCF7L2, BTBD1, PITHD1, STXBP1, TEP1, EIF3D, TRAF4, PUF60, KMT2E, ACP2, ACTR8, SMARCD2, FAM228B, SLC38A12, TGFBR2, ADM, NDUFAF5, DNAJC17, MRPS18A, SYTL3, TSTD1, MYSM1, JAG2, GNAI1, FBXL5, KRTAP2-4, ATRIP, DYNLT1, CITED1, DKK1
Column: 41467_2024_46666_MOESM12_ESM.xlsx-TargetGenes-Ensg

Genes (341): ZSWIM8, GARNL3, GSR, TP53INP1, RBM12B, ZNF786, VAMP8, EEF1A1, LAPTM4B, DCAF12, IER3, HMGA2, E2F7, CLOCK, LIMK1, TEX19, TMA7, ZSCAN21, TSTD1, KRCC1, ACTA2, NUDCD3, CORO7, CD9, SF3B6, MAD2L1BP, RBM4, SUSD6, ASAP1, BRD8, CAV2, VPS18, CYFIP1, RASSF3, WIPI1, CNNM3, CDKN2B, FUCA1, ITCH, NME2, E2F2, APBB2, SERTAD1, PPP4R1, SEMA3F, PIBF1, AMPD3, SLC38A12, ACP2, DEXI, KRTAP2-4, HOXB8, ZFTRAF1, NUP88, PCCB, MCAT, H2AC11, AIRIM, SCAP, FBXL5, NME1, NME6, CAMK2G, RBM14, MAML3, SNX8, FPGS, MEGF8, SEPTIN9, TENT4B, LEO1, FAXC, PITHD1, SLC35B2, LIF, GTF2F2, UTP18, ZHX3, GTPBP2, LIMS1, ADM, BBC3, MBTD1, CARM1, RNASE11, TOB1, GALK1, SLC37A2, BTBD2, TMEM218, NCAPD2, ICAM4, GIPC2, SDAD1, DEAF1, SMARCD2, BEND7, CAB39, ALDH3B1, SERPINE1, ASH1L, AJUBA, FAM186A, SLC20A1, USP6NL, GPD2, IL12A, ANKDD1A, TAF6L, ESRP2, IRF2BPL, FAT1, UBN1, BRD7, GTPBP1, AVPI1, RPN2, RPAIN, KSR1, TMED4, EIF3B, PANK1, MTAP, EIF3D, STK16, TOP2A, CFAP54, ELAC2, CTDSPL, EMP1, AXL, CEL, POLH, ASPSCR1, FAM177A1, RIN1, ADAR, TSEN54, HNRNPUL1, PPP1CB, APOBEC3H, ACBD5, ZBED11, RPS26, RNF207, KIFC2, RNF141, ABTB3, ANKRD33B, ZBTB39, DYNLT1, TJAP1, USP48, CATSPERD, E2F6, MIEN1, DSC2, STXBP1, FAM228B, TMEM67, KRT19, TNPO1, MSL1, LRP1, GBX2, USP21, OTUD4, S100A2, COL27A1, FTSJ1, CMIP, ZFYVE28, PDP1, TEP1, DRAM1, UBTD2, IL12B, CHD5, HRCT1, EI24, RCAN3, DAD1, ZDHHC16, UBE2Q1, NAT9, SFR1, CFL2, ZNF561, YWHAH, CCDC6, DIS3, S100A1, MAPK8IP3, GMCL1, MRPL33, PAFAH1B2, GTF2H4, LSM3, DUSP4, DUS1L, TCF7L2, CLU, DSTN, CDKN2A, MARCHF6, PMAIP1, OXR1, PPM1D, RMDN3, FBXO22, PUF60, PDZD7, TTC9B, LAMA5, FCHO2, CFAP298, SYTL3, PLEKHN1, MFGE8, CIAO1, LONP1, CLPTM1, DCBLD2, KRT15, DKK1, RPAP1, HOXA9, YTHDC2, ADRB2, PCM1, CEP20, RSBN1L, UBALD2, UTP15, CHD4, REV1, SMAD1, SLC25A39, DNAJA3, LMAN2L, GTF2E2, ESF1, MSL2, MPRIP, GGCX, MMS19, KMT2E, ANKRD37, MTHFD2, MCC, TRIM35, DNAJB4, ARL1, SPATA32, PRKAB1, TRAF4, ELOA, TBL1XR1, AKAP12, SIN3A, ARHGEF3, DNAJC17, NFU1, OAZ2, EPHB3, XPO5, PXMP4, ZNF425, AARS2, PHAX, UBAP2, VIRMA, TGOLN2, BCAR1, SERPINB5, PRAG1, SRD5A3, TMEM127, KLHDC9, ATP13A1, ACTR8, TRIM4, DDIT4, CIBAR1, TMEM95, SRSF1, RTL8A, BFSP1, VARS2, METTL13, ATRIP, NME1-NME2, SKI, FUBP1, MYSM1, STAMBP, EXOSC1, MRPS18A, APP, CITED1, ZFYVE16, HOXB3, CDK17, PLK2, MLKL, KLHDC4, ZNF148, BBS10, GLYR1, CBR4, CTTNBP2NL, ISYNA1, ZNF398, BOLA3, SAXO6, SMYD5, GALNT12, CRPPA, IFT27, GIPR, SFXN3, RAMP1, DNMBP, KITLG, PRDX1, PTPRU, JAG2, BTBD1, TGFBR2, RTN2, PSORS1C1, ADISSP, VEZF1, NDUFAF5, TRIP12, GNAI1, CHD1L, ATG16L2, FAM131C, LAMC1, RBBP5
Column: 41467_2024_46666_MOESM12_ESM.xlsx-TargetGenes-GeneID

Genes (7): C7, C2, C3, C6, FUT1, C5, C4A
Column: 41467_2024_46666_MOESM13_ESM.xlsx-GSEA-Collection

Paper: PMC10984980
